Paper: PMC9986671 (part 19 of 57)
Source: Rummagene, which extracts columns of genes from supplementary tables. Genes are given as human symbols even where the study used another organism, and not in the table's order.

Column: 41598_2023_30892_MOESM3_ESM.xlsx-GSE5281-Unnamed_1216
Caption: infection (Fig. 1a and Supplementary 1). Pathway Analysis of upregulated genes showed AGE-RAGE and p5**3**  Supplementary Information 3
Genes (12): CMC2 FAF2 FASTKD3 MBTD1 NUDT1 OPRL1 PRDX5 PRMT7 RBM14 WBP1L ZNF33A ZNF398

Column: 41598_2023_30892_MOESM3_ESM.xlsx-GSE5281-Unnamed_1217
Caption: infection (Fig. 1a and Supplementary 1). Pathway Analysis of upregulated genes showed AGE-RAGE and p5**3**  Supplementary Information 3
Genes (12): ACTB ARHGEF12 FAF1 KIF5B MTURN NUCB1 PPP4C PRMT3 SEC14L5 TSLIG1 WIZ ZNF397

Column: 41598_2023_30892_MOESM3_ESM.xlsx-GSE5281-Unnamed_1218
Caption: infection (Fig. 1a and Supplementary 1). Pathway Analysis of upregulated genes showed AGE-RAGE and p5**3**  Supplementary Information 3
Genes (12): ANAPC13 CEP192 CEP41 EP300 GDI2 HCCS IWS1 JMJD6 NCBP1 RHOG RIC8B SNRPD2

Column: 41598_2023_30892_MOESM3_ESM.xlsx-GSE5281-Unnamed_1219
Caption: infection (Fig. 1a and Supplementary 1). Pathway Analysis of upregulated genes showed AGE-RAGE and p5**3**  Supplementary Information 3
Genes (12): AMPD2 GUF1 HERC1 MYL6B NCBP2 RMND5B RTBDN SBF2 TSLIG1 ZNF148 ZNF331 ZNF394

Column: 41598_2023_30892_MOESM3_ESM.xlsx-GSE5281-Unnamed_1220
Caption: infection (Fig. 1a and Supplementary 1). Pathway Analysis of upregulated genes showed AGE-RAGE and p5**3**  Supplementary Information 3
Genes (12): ANKRD13C BSDC1 BUD31 CDK17 EPM2AIP1 ERBB3 SNRPD1 SSU72 UCHL3 WDPCP XPC YAE1

Column: 41598_2023_30892_MOESM3_ESM.xlsx-GSE5281-Unnamed_1221
Caption: infection (Fig. 1a and Supplementary 1). Pathway Analysis of upregulated genes showed AGE-RAGE and p5**3**  Supplementary Information 3
Genes (12): BRAP CLASP1 EPC1 LMTK2 NKIRAS1 NME1 RBM18 RNPC3 SMARCA2 TM7SF3 TTLL11 ZMYM2

Column: 41598_2023_30892_MOESM3_ESM.xlsx-GSE5281-Unnamed_1222
Caption: infection (Fig. 1a and Supplementary 1). Pathway Analysis of upregulated genes showed AGE-RAGE and p5**3**  Supplementary Information 3
Genes (12): ANAPC10 AURKAIP1 CLASP2 EXT1 FAM216A HINT2 NME1 RPGRIP1L RPUSD4 SNRPD3 TBC1D9 ZNF140

Column: 41598_2023_30892_MOESM3_ESM.xlsx-GSE5281-Unnamed_1223
Caption: infection (Fig. 1a and Supplementary 1). Pathway Analysis of upregulated genes showed AGE-RAGE and p5**3**  Supplementary Information 3
Genes (11): AIMP2 DDX51 LAMP1 LDHA PCF11 PNO1 PRPF18 REPS1 SMARCC1 UMPS WBP11

Column: 41598_2023_30892_MOESM3_ESM.xlsx-GSE5281-Unnamed_1224
Caption: infection (Fig. 1a and Supplementary 1). Pathway Analysis of upregulated genes showed AGE-RAGE and p5**3**  Supplementary Information 3
Genes (12): ALDH6A1 ALG8 CMTM3 MAOA MASTL MPC1 NME7 NRBF2 SLC20A2 SUPT7L TMEM192 ZMYM5

Column: 41598_2023_30892_MOESM3_ESM.xlsx-GSE5281-Unnamed_1225
Caption: infection (Fig. 1a and Supplementary 1). Pathway Analysis of upregulated genes showed AGE-RAGE and p5**3**  Supplementary Information 3
Genes (12): ATP6V1G1 CALU CEP76 FASTKD5 GPCPD1 GPN1 PAPOLA RPP25L RSPRY1 SGTB SLC20A1 TWF1

Column: 41598_2023_30892_MOESM3_ESM.xlsx-GSE5281-Unnamed_1226
Caption: infection (Fig. 1a and Supplementary 1). Pathway Analysis of upregulated genes showed AGE-RAGE and p5**3**  Supplementary Information 3
Genes (10): ALG5 BAD DGUOK HMOX2 HNRNPUL1 PRMT5 RANBP10 STRAP UTP18 ZNF326

Column: 41598_2023_30892_MOESM3_ESM.xlsx-GSE5281-Unnamed_1227
Caption: infection (Fig. 1a and Supplementary 1). Pathway Analysis of upregulated genes showed AGE-RAGE and p5**3**  Supplementary Information 3
Genes (12): CALR CIRBP DPH3 DTNBP1 ICMT PBLD PRMT1 PRORP SLC20A2 SLC39A8 TMX2 YWHAZ

Column: 41598_2023_30892_MOESM3_ESM.xlsx-GSE5281-Unnamed_1228
Caption: infection (Fig. 1a and Supplementary 1). Pathway Analysis of upregulated genes showed AGE-RAGE and p5**3**  Supplementary Information 3
Genes (10): CLCC1 CUX1 FIBP LCA5 MAP4 NOL12 PJA2 RHOA SCN8A SETD1B

Column: 41598_2023_30892_MOESM3_ESM.xlsx-GSE5281-Unnamed_1229
Caption: infection (Fig. 1a and Supplementary 1). Pathway Analysis of upregulated genes showed AGE-RAGE and p5**3**  Supplementary Information 3
Genes (11): ALG3 ARID3A CDK13 CROT H3C2 LCMT2 NFATC3 RHOB SFPQ SHOC2 UBE2V2

Column: 41598_2023_30892_MOESM3_ESM.xlsx-GSE5281-Unnamed_1230
Caption: infection (Fig. 1a and Supplementary 1). Pathway Analysis of upregulated genes showed AGE-RAGE and p5**3**  Supplementary Information 3
Genes (11): ACTN4 AKAP13 LMBRD1 NAP1L1 POC5 RAD18 RANBP1 RMDN3 TBL1X TRAP1 TXNL4A

Column: 41598_2023_30892_MOESM3_ESM.xlsx-GSE5281-Unnamed_1231
Caption: infection (Fig. 1a and Supplementary 1). Pathway Analysis of upregulated genes showed AGE-RAGE and p5**3**  Supplementary Information 3
Genes (11): AKAP11 BBS12 CPEB4 CREB1 DCPS GNPDA2 HMGN2 IRF2BP2 MFSD11 NUS1 ODAD3

Column: 41598_2023_30892_MOESM3_ESM.xlsx-GSE5281-Unnamed_1232
Caption: infection (Fig. 1a and Supplementary 1). Pathway Analysis of upregulated genes showed AGE-RAGE and p5**3**  Supplementary Information 3
Genes (11): ANKRD13A EHD1 KCTD10 MIS18BP1 NDUFS7 RANBP2 RPUSD3 RSL1D1 SIAH2 TMED10 ZNF133

Column: 41598_2023_30892_MOESM3_ESM.xlsx-GSE5281-Unnamed_1233
Caption: infection (Fig. 1a and Supplementary 1). Pathway Analysis of upregulated genes showed AGE-RAGE and p5**3**  Supplementary Information 3
Genes (11): CDC37 CLTC EPG5 HNRNPM NDRG3 RANBP1 RHOQ SS18L2 TLE3 TRIP12 VGF

Column: 41598_2023_30892_MOESM3_ESM.xlsx-GSE5281-Unnamed_1234
Caption: infection (Fig. 1a and Supplementary 1). Pathway Analysis of upregulated genes showed AGE-RAGE and p5**3**  Supplementary Information 3
Genes (10): B9D1 CLTA GGNBP2 GNPTG GORASP2 NANS PSMD11 PUS7L SUPT16H TOMM40

Column: 41598_2023_30892_MOESM3_ESM.xlsx-GSE5281-Unnamed_1235
Caption: infection (Fig. 1a and Supplementary 1). Pathway Analysis of upregulated genes showed AGE-RAGE and p5**3**  Supplementary Information 3
Genes (11): CDKN2AIP HNRNPK MEAK7 PEX3 RBM8A RSL1D1 SREBF2 TMEM186 TRIP13 UBAC1 VRK1

Column: 41598_2023_30892_MOESM3_ESM.xlsx-GSE5281-Unnamed_1236
Caption: infection (Fig. 1a and Supplementary 1). Pathway Analysis of upregulated genes showed AGE-RAGE and p5**3**  Supplementary Information 3
Genes (11): ADI1 DEPDC7 GSPT1 ING4 LCMT1 MANF NDUFS3 RAB3GAP2 TOMM5 VRK3 YTHDC1

Column: 41598_2023_30892_MOESM3_ESM.xlsx-GSE5281-Unnamed_1237
Caption: infection (Fig. 1a and Supplementary 1). Pathway Analysis of upregulated genes showed AGE-RAGE and p5**3**  Supplementary Information 3
Genes (11): CANX CCT6A HNRNPD IRF7 MPZL1 PPCS THNSL1 TOMM6 TRIM4 TRIP13 YTHDC2

Column: 41598_2023_30892_MOESM3_ESM.xlsx-GSE5281-Unnamed_1238
Caption: infection (Fig. 1a and Supplementary 1). Pathway Analysis of upregulated genes showed AGE-RAGE and p5**3**  Supplementary Information 3
Genes (11): ANP32E ARID4B CEP192 EEF1E1 HNRNPC IMPA1 KLHL11 NAA35 PGD SUZ12 TOMM5

Column: 41598_2023_30892_MOESM3_ESM.xlsx-GSE5281-Unnamed_1239
Caption: infection (Fig. 1a and Supplementary 1). Pathway Analysis of upregulated genes showed AGE-RAGE and p5**3**  Supplementary Information 3
Genes (11): AP3S1 BSDC1 CEP85 GOLT1B ILF3 NAPA NUP54 PDS5B PRPF31 TOMM20 TYW2

Column: 41598_2023_30892_MOESM3_ESM.xlsx-GSE5281-Unnamed_1240
Caption: infection (Fig. 1a and Supplementary 1). Pathway Analysis of upregulated genes showed AGE-RAGE and p5**3**  Supplementary Information 3
Genes (10): B9D1 CEP89 EXT1 H4C8 NDUFS1 PDZD11 POGK RPF2 TIGD1 TOMM22

Column: 41598_2023_30892_MOESM3_ESM.xlsx-GSE5281-Unnamed_1241
Caption: infection (Fig. 1a and Supplementary 1). Pathway Analysis of upregulated genes showed AGE-RAGE and p5**3**  Supplementary Information 3
Genes (11): AIMP1 ATM CDK5R2 CEP57 CHCHD4 ELOC NAA38 NDC1 PGP TOMM20 TOR1AIP1

Column: 41598_2023_30892_MOESM3_ESM.xlsx-GSE5281-Unnamed_1242
Caption: infection (Fig. 1a and Supplementary 1). Pathway Analysis of upregulated genes showed AGE-RAGE and p5**3**  Supplementary Information 3
Genes (9): AIMP2 ARPC1B CHCHD5 DEAF1 GOLT1B RBM23 TOMM22 TSSK6 ZC3H10

Column: 41598_2023_30892_MOESM3_ESM.xlsx-GSE5281-Unnamed_1243
Caption: infection (Fig. 1a and Supplementary 1). Pathway Analysis of upregulated genes showed AGE-RAGE and p5**3**  Supplementary Information 3
Genes (10): CHCHD2 CHURC1-FNTB DAZAP2 EFTUD2 GALNT18 HSBP1 MON2 NDUFV3 RBM22 SNRNP25

Column: 41598_2023_30892_MOESM3_ESM.xlsx-GSE5281-Unnamed_1244
Caption: infection (Fig. 1a and Supplementary 1). Pathway Analysis of upregulated genes showed AGE-RAGE and p5**3**  Supplementary Information 3
Genes (10): ADNP CHCHD4 CYC1 DCTN6 FASTKD3 PHF1 RANBP10 SSR2 TSC2 TTC1

Column: 41598_2023_30892_MOESM3_ESM.xlsx-GSE5281-Unnamed_1245
Caption: infection (Fig. 1a and Supplementary 1). Pathway Analysis of upregulated genes showed AGE-RAGE and p5**3**  Supplementary Information 3
Genes (9): CCNYL1 DDX28 FAF1 KCTD2 NOL11 NUCKS1 SNRPC TMEM147 WASHC4

Column: 41598_2023_30892_MOESM3_ESM.xlsx-GSE5281-Unnamed_1246
Caption: infection (Fig. 1a and Supplementary 1). Pathway Analysis of upregulated genes showed AGE-RAGE and p5**3**  Supplementary Information 3
Genes (11): ABCC10 ARID4B CALR CHCHD6 DPM3 EPM2AIP1 MVK NDUFV2 RNF168 RTN4IP1 SNRPA

Column: 41598_2023_30892_MOESM3_ESM.xlsx-GSE5281-Unnamed_1247
Caption: infection (Fig. 1a and Supplementary 1). Pathway Analysis of upregulated genes showed AGE-RAGE and p5**3**  Supplementary Information 3
Genes (11): CCDC25 CHCHD2 CSAD CSRNP2 DDX27 HINT3 LSG1 OTUD5 PDE8A PHF12 TMEM138

Column: 41598_2023_30892_MOESM3_ESM.xlsx-GSE5281-Unnamed_1248
Caption: infection (Fig. 1a and Supplementary 1). Pathway Analysis of upregulated genes showed AGE-RAGE and p5**3**  Supplementary Information 3
Genes (11): CHCHD3 DCTN2 EIF2B4 KLHL28 PAK1IP1 PCF11 PHF8 PSPH SRP19 TIPRL ZNF599

Column: 41598_2023_30892_MOESM3_ESM.xlsx-GSE5281-Unnamed_1249
Caption: infection (Fig. 1a and Supplementary 1). Pathway Analysis of upregulated genes showed AGE-RAGE and p5**3**  Supplementary Information 3
Genes (10): DOLK EIF2B3 GOSR2 GUK1 ISCU JARID2 JDP2 NARF NAT10 TOMM34

Column: 41598_2023_30892_MOESM3_ESM.xlsx-GSE5281-Unnamed_1250
Caption: infection (Fig. 1a and Supplementary 1). Pathway Analysis of upregulated genes showed AGE-RAGE and p5**3**  Supplementary Information 3
Genes (11): ATP6V1A CCDC90B CHCHD6 CLK2 DCTN4 ELMOD2 ICE1 M6PR OTUD7B PACRG TSC2

Column: 41598_2023_30892_MOESM3_ESM.xlsx-GSE5281-Unnamed_1251
Caption: infection (Fig. 1a and Supplementary 1). Pathway Analysis of upregulated genes showed AGE-RAGE and p5**3**  Supplementary Information 3
Genes (10): APPBP2 ATP6V0B CSTF2T DNAJC24 DNAJC30 NUDCD3 POGZ SF3B5 TRAPPC9 ZFAND6

Column: 41598_2023_30892_MOESM3_ESM.xlsx-GSE5281-Unnamed_1252
Caption: infection (Fig. 1a and Supplementary 1). Pathway Analysis of upregulated genes showed AGE-RAGE and p5**3**  Supplementary Information 3
Genes (11): ABRAXAS2 ASAH1 BRD10 CHCHD7 CLCN3 FAM217B MAP1LC3B MIMS1 PEBP1 PRMT1 STK4

Column: 41598_2023_30892_MOESM3_ESM.xlsx-GSE5281-Unnamed_1253
Caption: infection (Fig. 1a and Supplementary 1). Pathway Analysis of upregulated genes showed AGE-RAGE and p5**3**  Supplementary Information 3
Genes (11): AKAP10 COX6A1 MINDY3 NCOR1 PARL PSPH RPL7L1 SLC7A6OS TAB3 TSC22D2 ZNF593

Column: 41598_2023_30892_MOESM3_ESM.xlsx-GSE5281-Unnamed_1254
Caption: infection (Fig. 1a and Supplementary 1). Pathway Analysis of upregulated genes showed AGE-RAGE and p5**3**  Supplementary Information 3
Genes (11): ATP6V1A CEP63 CTDP1 DPP8 ERMARD KCTD2 P4HA1 PRMT3 SRP14 TAB2 TAF1D

Column: 41598_2023_30892_MOESM3_ESM.xlsx-GSE5281-Unnamed_1255
Caption: infection (Fig. 1a and Supplementary 1). Pathway Analysis of upregulated genes showed AGE-RAGE and p5**3**  Supplementary Information 3
Genes (11): BMS1 CDC123 LSM14A NANS NARS1 PDIA6 REEP6 SF3B6 TMEM127 UCHL5 ZFP36L2

Column: 41598_2023_30892_MOESM3_ESM.xlsx-GSE5281-Unnamed_1256
Caption: infection (Fig. 1a and Supplementary 1). Pathway Analysis of upregulated genes showed AGE-RAGE and p5**3**  Supplementary Information 3
Genes (11): ATP6V1H DPP9 KCTD7 PHF19 RAD51C RPL11 RSL24D1 SGMS1 SPTAN1 TAS1R1 TBC1D31

Column: 41598_2023_30892_MOESM3_ESM.xlsx-GSE5281-Unnamed_1257
Caption: infection (Fig. 1a and Supplementary 1). Pathway Analysis of upregulated genes showed AGE-RAGE and p5**3**  Supplementary Information 3
Genes (11): ATP6V1D CAP1 CFAP20 DIDO1 DNAJC30 GSK3B RNMT RPP38 STRAP TIMM13 TMEM128

Column: 41598_2023_30892_MOESM3_ESM.xlsx-GSE5281-Unnamed_1258
Caption: infection (Fig. 1a and Supplementary 1). Pathway Analysis of upregulated genes showed AGE-RAGE and p5**3**  Supplementary Information 3
Genes (11): APOLD1 ELMO2 MDH1B PBRM1 PLEKHF1 RBM28 TMEM129 TMEM160 UBE4B UMPS ZC3H15

Column: 41598_2023_30892_MOESM3_ESM.xlsx-GSE5281-Unnamed_1259
Caption: infection (Fig. 1a and Supplementary 1). Pathway Analysis of upregulated genes showed AGE-RAGE and p5**3**  Supplementary Information 3
Genes (11): DMAP1 DNAJC27 DUS2 POU3F2 PRMT9 RBM25 RBM39 SMAD2 SNRNP70 TIMM10 ZNF346

Column: 41598_2023_30892_MOESM3_ESM.xlsx-GSE5281-Unnamed_1260
Caption: infection (Fig. 1a and Supplementary 1). Pathway Analysis of upregulated genes showed AGE-RAGE and p5**3**  Supplementary Information 3
Genes (11): ATP6V0C CANX CCDC51 COX6B1 DDX49 DPP3 HSPA9 MBTPS1 TM9SF4 ZC3H13 ZNF341

Column: 41598_2023_30892_MOESM3_ESM.xlsx-GSE5281-Unnamed_1261
Caption: infection (Fig. 1a and Supplementary 1). Pathway Analysis of upregulated genes showed AGE-RAGE and p5**3**  Supplementary Information 3
Genes (10): ACBD5 ATP6V1D BCLAF1 RBM26 RFC5 TAF15 TMEM256 TOMM40 UFC1 YTHDF2

Column: 41598_2023_30892_MOESM3_ESM.xlsx-GSE5281-Unnamed_1262
Caption: infection (Fig. 1a and Supplementary 1). Pathway Analysis of upregulated genes showed AGE-RAGE and p5**3**  Supplementary Information 3
Genes (11): CSNK1A1 DDX46 LMAN2 MARK3 MYH10 PABPC1 PLEKHG4 SHPK SLC20A2 SMAD3 TAF13

Column: 41598_2023_30892_MOESM3_ESM.xlsx-GSE5281-Unnamed_1263
Caption: infection (Fig. 1a and Supplementary 1). Pathway Analysis of upregulated genes showed AGE-RAGE and p5**3**  Supplementary Information 3
Genes (11): ACBD5 ALYREF DEPDC5 GSS MARK3 PRKCSH RFC3 SHOC2 TAF10 TSNARE1 ZNF107

Column: 41598_2023_30892_MOESM3_ESM.xlsx-GSE5281-Unnamed_1264
Caption: infection (Fig. 1a and Supplementary 1). Pathway Analysis of upregulated genes showed AGE-RAGE and p5**3**  Supplementary Information 3
Genes (11): ADSL ALYREF ASPSCR1 DDX42 EEF1E1 LCMT1 MAPK14 PDZD7 PPIB RPL18 ZNF33B

Column: 41598_2023_30892_MOESM3_ESM.xlsx-GSE5281-Unnamed_1265
Caption: infection (Fig. 1a and Supplementary 1). Pathway Analysis of upregulated genes showed AGE-RAGE and p5**3**  Supplementary Information 3
Genes (10): BFAR CHD4 DNAJC11 GPR155 PPIA RANBP2 RFC1 SMAD2 TMEM39A U2SURP

Column: 41598_2023_30892_MOESM3_ESM.xlsx-GSE5281-Unnamed_1266
Caption: infection (Fig. 1a and Supplementary 1). Pathway Analysis of upregulated genes showed AGE-RAGE and p5**3**  Supplementary Information 3
Genes (11): CAB39 DDX6 DNAJC14 DNAJC19 HAUS5 IRGQ RANBP1 RPL19 TBCB TRIAP1 ZNF337

Column: 41598_2023_30892_MOESM3_ESM.xlsx-GSE5281-Unnamed_1267
Caption: infection (Fig. 1a and Supplementary 1). Pathway Analysis of upregulated genes showed AGE-RAGE and p5**3**  Supplementary Information 3
Genes (11): ACSF3 ANKRD13C BFAR DIABLO ELOA HAUS1 HMGB1 IFT122 PNKD RANBP6 ZNF100

Column: 41598_2023_30892_MOESM3_ESM.xlsx-GSE5281-Unnamed_1268
Caption: infection (Fig. 1a and Supplementary 1). Pathway Analysis of upregulated genes showed AGE-RAGE and p5**3**  Supplementary Information 3
Genes (11): ABHD17B ATG16L1 DDX41 DNAJC16 HIGD1A OXNAD1 PGGT1B PKM SF3A3 TBCB TRIP11

Column: 41598_2023_30892_MOESM3_ESM.xlsx-GSE5281-Unnamed_1269
Caption: infection (Fig. 1a and Supplementary 1). Pathway Analysis of upregulated genes showed AGE-RAGE and p5**3**  Supplementary Information 3
Genes (11): AZIN1 BFAR CLASRP DNPH1 ELOB FAM131A PRPF31 RPL10A SLC35D4 TFDP2 WWOX

Column: 41598_2023_30892_MOESM3_ESM.xlsx-GSE5281-Unnamed_1270
Caption: infection (Fig. 1a and Supplementary 1). Pathway Analysis of upregulated genes showed AGE-RAGE and p5**3**  Supplementary Information 3
Genes (11): ACBD3 CACNA1G DNAJC14 FAM216A FAU MON2 NMRAL1 POLR1B SF3A1 TAF8 UBE2Q1

Column: 41598_2023_30892_MOESM3_ESM.xlsx-GSE5281-Unnamed_1271
Caption: infection (Fig. 1a and Supplementary 1). Pathway Analysis of upregulated genes showed AGE-RAGE and p5**3**  Supplementary Information 3
Genes (11): ARHGAP26 HMGN5 MYO9B NR4A2 NVL RAB1A RBM42 TIMM17A TIMMDC1 TMEM243 TOMM6

Column: 41598_2023_30892_MOESM3_ESM.xlsx-GSE5281-Unnamed_1272
Caption: infection (Fig. 1a and Supplementary 1). Pathway Analysis of upregulated genes showed AGE-RAGE and p5**3**  Supplementary Information 3
Genes (11): EIPR1 ELAVL1 GALNT11 LAMP1 NUDT9 RIOK3 TAF7 TDRD3 TMEM116 TMEM245 UQCRFS1

Column: 41598_2023_30892_MOESM3_ESM.xlsx-GSE5281-Unnamed_1273
Caption: infection (Fig. 1a and Supplementary 1). Pathway Analysis of upregulated genes showed AGE-RAGE and p5**3**  Supplementary Information 3
Genes (10): AGGF1 AZIN1 B4GALT2 FIP1L1 NDE1 ODF2L RANGRF SLC39A9 TMEM101 VCPKMT

Column: 41598_2023_30892_MOESM3_ESM.xlsx-GSE5281-Unnamed_1274
Caption: infection (Fig. 1a and Supplementary 1). Pathway Analysis of upregulated genes showed AGE-RAGE and p5**3**  Supplementary Information 3
Genes (11): DHRS7B DTWD1 EFTUD2 MPC2 NR4A2 QRICH1 RAB24 RBM33 RTN4IP1 TRMT1 USP36

Column: 41598_2023_30892_MOESM3_ESM.xlsx-GSE5281-Unnamed_1275
Caption: infection (Fig. 1a and Supplementary 1). Pathway Analysis of upregulated genes showed AGE-RAGE and p5**3**  Supplementary Information 3
Genes (10): CHCHD2 GTF2H1 MAVS NARF P2RY1 RBM14 RHPN1 SENP7 TSLIG3B USP31

Column: 41598_2023_30892_MOESM3_ESM.xlsx-GSE5281-Unnamed_1276
Caption: infection (Fig. 1a and Supplementary 1). Pathway Analysis of upregulated genes showed AGE-RAGE and p5**3**  Supplementary Information 3
Genes (11): FER GLRX3 MORC2 NVL PAPOLA POLR2D R3HDM1 SENP5 TMEM147 WWP2 ZFAND6

Column: 41598_2023_30892_MOESM3_ESM.xlsx-GSE5281-Unnamed_1277
Caption: infection (Fig. 1a and Supplementary 1). Pathway Analysis of upregulated genes showed AGE-RAGE and p5**3**  Supplementary Information 3
Genes (10): ASCC3 CCDC174 CYP4V2 DLG2 ELAVL3 NCBP2 RPP30 TTC9C TXNL4A UBE2F

Column: 41598_2023_30892_MOESM3_ESM.xlsx-GSE5281-Unnamed_1278
Caption: infection (Fig. 1a and Supplementary 1). Pathway Analysis of upregulated genes showed AGE-RAGE and p5**3**  Supplementary Information 3
Genes (11): DDX56 DTWD1 GTF2H3 HMGN2 KIF18B PEBP1 POGZ POLL POLR2I RBM45 UBE2I

Column: 41598_2023_30892_MOESM3_ESM.xlsx-GSE5281-Unnamed_1279
Caption: infection (Fig. 1a and Supplementary 1). Pathway Analysis of upregulated genes showed AGE-RAGE and p5**3**  Supplementary Information 3
Genes (11): ADSS2 ANKRD13A DDX51 IFT38 MZT1 NFKBIB PDHA1 PSPH SLC38A12 UBE3A USP30

Column: 41598_2023_30892_MOESM3_ESM.xlsx-GSE5281-Unnamed_1280
Caption: infection (Fig. 1a and Supplementary 1). Pathway Analysis of upregulated genes showed AGE-RAGE and p5**3**  Supplementary Information 3
Genes (10): CCDC171 DDX52 JAGN1 MLXIP SCYL3 SLC39A3 TM9SF2 TMEM109 TMEM260 UBE2C

Column: 41598_2023_30892_MOESM3_ESM.xlsx-GSE5281-Unnamed_1281
Caption: infection (Fig. 1a and Supplementary 1). Pathway Analysis of upregulated genes showed AGE-RAGE and p5**3**  Supplementary Information 3
Genes (11): APLP2 ERP44 KRR1 MANBAL NUP37 PEX1 POLH SLC2A8 TLE3 URB1 ZFAND1

Column: 41598_2023_30892_MOESM3_ESM.xlsx-GSE5281-Unnamed_1282
Caption: infection (Fig. 1a and Supplementary 1). Pathway Analysis of upregulated genes showed AGE-RAGE and p5**3**  Supplementary Information 3
Genes (11): DDX19A FBXL17 H1-2 KLF11 MASTL MORN1 RPL3 SUPT16H TMEM231 TSC2 UBE3B

Column: 41598_2023_30892_MOESM3_ESM.xlsx-GSE5281-Unnamed_1283
Caption: infection (Fig. 1a and Supplementary 1). Pathway Analysis of upregulated genes showed AGE-RAGE and p5**3**  Supplementary Information 3
Genes (11): CCNA2 CEP135 CTPS1 ITGB1BP1 KLF11 POLR3C RFWD3 RPL32 TSC1 UBE2W UBE2Z

Column: 41598_2023_30892_MOESM3_ESM.xlsx-GSE5281-Unnamed_1284
Caption: infection (Fig. 1a and Supplementary 1). Pathway Analysis of upregulated genes showed AGE-RAGE and p5**3**  Supplementary Information 3
Genes (11): B4GALT7 CKAP2 COX6A1 DNAJC30 MAGI3 NASP PEX7 PSAT1 RPL31 TRMT6 URB1

Column: 41598_2023_30892_MOESM3_ESM.xlsx-GSE5281-Unnamed_1285
Caption: infection (Fig. 1a and Supplementary 1). Pathway Analysis of upregulated genes showed AGE-RAGE and p5**3**  Supplementary Information 3
Genes (11): BRD10 CTPS1 ENO1 LAMTOR2 LUC7L2 SENP2 SFPQ TTC21A UBE2S VAPB YARS2

Column: 41598_2023_30892_MOESM3_ESM.xlsx-GSE5281-Unnamed_1286
Caption: infection (Fig. 1a and Supplementary 1). Pathway Analysis of upregulated genes showed AGE-RAGE and p5**3**  Supplementary Information 3
Genes (11): CARF CHMP5 KLF16 LAMTOR5 POLR3G RPL6 RPL7L1 SENP2 TBC1D2 UBE2T VRK1

Column: 41598_2023_30892_MOESM3_ESM.xlsx-GSE5281-Unnamed_1287
Caption: infection (Fig. 1a and Supplementary 1). Pathway Analysis of upregulated genes showed AGE-RAGE and p5**3**  Supplementary Information 3
Genes (10): ACTG1 CKAP5 CREB1 DCAF6 DDX19A TCF3 TIPRL TLL2 USP16 VRK3

Column: 41598_2023_30892_MOESM3_ESM.xlsx-GSE5281-Unnamed_1288
Caption: infection (Fig. 1a and Supplementary 1). Pathway Analysis of upregulated genes showed AGE-RAGE and p5**3**  Supplementary Information 3
Genes (10): CCDC66 DNAL4 LUC7L2 LUC7L3 NARS1 NDUFS7 POLDIP2 RPL7 SCG3 THNSL1

Column: 41598_2023_30892_MOESM3_ESM.xlsx-GSE5281-Unnamed_1289
Caption: infection (Fig. 1a and Supplementary 1). Pathway Analysis of upregulated genes showed AGE-RAGE and p5**3**  Supplementary Information 3
Genes (10): AKR7A2 CREB3L2 ISCU LUC7L2 NDUFS6 PGD PHTF2 POLDIP3 POLR3K SLFN5

Column: 41598_2023_30892_MOESM3_ESM.xlsx-GSE5281-Unnamed_1290
Caption: infection (Fig. 1a and Supplementary 1). Pathway Analysis of upregulated genes showed AGE-RAGE and p5**3**  Supplementary Information 3
Genes (8): ADIPOR1 BZW1 LDB1 MPV17 NUP50 RPP38 TM2D1 USP14

Column: 41598_2023_30892_MOESM3_ESM.xlsx-GSE5281-Unnamed_1291
Caption: infection (Fig. 1a and Supplementary 1). Pathway Analysis of upregulated genes showed AGE-RAGE and p5**3**  Supplementary Information 3
Genes (11): ABHD13 CISD1 DNAJC27 EARS2 HP1BP3 NDUFS4 RPL36A-HNRNPH2 TOB2 USP11 USP16 ZNF317

Column: 41598_2023_30892_MOESM3_ESM.xlsx-GSE5281-Unnamed_1292
Caption: infection (Fig. 1a and Supplementary 1). Pathway Analysis of upregulated genes showed AGE-RAGE and p5**3**  Supplementary Information 3
Genes (11): CABIN1 CISD2 COX6B1 GMPR2 ISY1-RAB43 NDUFS3 NT5DC3 PGP TM2D2 TMEM127 ZUP1

Column: 41598_2023_30892_MOESM3_ESM.xlsx-GSE5281-Unnamed_1293
Caption: infection (Fig. 1a and Supplementary 1). Pathway Analysis of upregulated genes showed AGE-RAGE and p5**3**  Supplementary Information 3
Genes (10): AAGAB ATG4B EEF1A1 KAT5 MAEA MED1 POMP RND1 TCFL5 TOB2

Column: 41598_2023_30892_MOESM3_ESM.xlsx-GSE5281-Unnamed_1294
Caption: infection (Fig. 1a and Supplementary 1). Pathway Analysis of upregulated genes showed AGE-RAGE and p5**3**  Supplementary Information 3
Genes (11): APMAP FLAD1 MAPDA NDUFS1 PHIP PTCD3 TM2D3 TMEM128 TMEM256 TOB1 ZNF165

Column: 41598_2023_30892_MOESM3_ESM.xlsx-GSE5281-Unnamed_1295
Caption: infection (Fig. 1a and Supplementary 1). Pathway Analysis of upregulated genes showed AGE-RAGE and p5**3**  Supplementary Information 3
Genes (11): MAN1A2 NAA38 PPIH RPL36AL SPEN TCTA TFPT TSPYL1 USP19 ZC3H13 ZNF569

Column: 41598_2023_30892_MOESM3_ESM.xlsx-GSE5281-Unnamed_1296
Caption: infection (Fig. 1a and Supplementary 1). Pathway Analysis of upregulated genes showed AGE-RAGE and p5**3**  Supplementary Information 3
Genes (11): MARK3 NHLRC3 PDE6D PPIG RASGEF1C RBM23 RWDD1 SEPHS2 SMARCAD1 SNRNP25 U2AF1L4

Column: 41598_2023_30892_MOESM3_ESM.xlsx-GSE5281-Unnamed_1297
Caption: infection (Fig. 1a and Supplementary 1). Pathway Analysis of upregulated genes showed AGE-RAGE and p5**3**  Supplementary Information 3
Genes (11): ATG4D AZIN1 LRIG1 MEN1 NSD2 PIH1D1 PPIB PTCD2 RMND5B SIL1 SREK1

Column: 41598_2023_30892_MOESM3_ESM.xlsx-GSE5281-Unnamed_1298
Caption: infection (Fig. 1a and Supplementary 1). Pathway Analysis of upregulated genes showed AGE-RAGE and p5**3**  Supplementary Information 3
Genes (10): ABCF2 ADNP ANKRD49 ESCO1 GET4 GLCE NR4A2 PPIA RBM22 WTAP

Column: 41598_2023_30892_MOESM3_ESM.xlsx-GSE5281-Unnamed_1299
Caption: infection (Fig. 1a and Supplementary 1). Pathway Analysis of upregulated genes showed AGE-RAGE and p5**3**  Supplementary Information 3
Genes (11): DCAKD DDX28 ERBB2 METTL3 NR4A3 PPID PTCD3 RPL22 RPS7 SGTB SNRPC

Column: 41598_2023_30892_MOESM3_ESM.xlsx-GSE5281-Unnamed_1300
Caption: infection (Fig. 1a and Supplementary 1). Pathway Analysis of upregulated genes showed AGE-RAGE and p5**3**  Supplementary Information 3
Genes (11): ANKHD1-EIF4EBP3 ATG16L1 DCTN5 DDX6 NIFK PDE6D QRSL1 RPS6 RWDD1 SNRPA TINF2

Column: 41598_2023_30892_MOESM3_ESM.xlsx-GSE5281-Unnamed_1301
Caption: infection (Fig. 1a and Supplementary 1). Pathway Analysis of upregulated genes showed AGE-RAGE and p5**3**  Supplementary Information 3
Genes (11): CSNK1G2 DIABLO HSPE1 IFT80 INIP KATNAL1 POC1B-GALNT4 RBM48 ROMO1 SPIDR WTAP

Column: 41598_2023_30892_MOESM3_ESM.xlsx-GSE5281-Unnamed_1302
Caption: infection (Fig. 1a and Supplementary 1). Pathway Analysis of upregulated genes showed AGE-RAGE and p5**3**  Supplementary Information 3
Genes (11): BAD CCDC186 DDX1 NFKBID NHP2 POLQ RER1 SARNP SNRPB SUCLG1 USP28

Column: 41598_2023_30892_MOESM3_ESM.xlsx-GSE5281-Unnamed_1303
Caption: infection (Fig. 1a and Supplementary 1). Pathway Analysis of upregulated genes showed AGE-RAGE and p5**3**  Supplementary Information 3
Genes (11): CRY2 DCTN4 FAM114A2 FMNL3 HIGD1A NFKBIB RPL24 SIK2 USP22 ZNF184 ZNF557

Column: 41598_2023_30892_MOESM3_ESM.xlsx-GSE5281-Unnamed_1304
Caption: infection (Fig. 1a and Supplementary 1). Pathway Analysis of upregulated genes showed AGE-RAGE and p5**3**  Supplementary Information 3
Genes (11): CCDC25 CRY1 DCUN1D4 DDX20 LCA5 NIFK SCD TMEM242 USP36 YME1L1 ZNF551

Column: 41598_2023_30892_MOESM3_ESM.xlsx-GSE5281-Unnamed_1305
Caption: infection (Fig. 1a and Supplementary 1). Pathway Analysis of upregulated genes showed AGE-RAGE and p5**3**  Supplementary Information 3
Genes (11): ANKRD17 ARID3B C2CD4A CSTF2T MAN1B1 PHB1 RPL29 SCYL3 XPNPEP3 YARS1 ZFC3H1

Column: 41598_2023_30892_MOESM3_ESM.xlsx-GSE5281-Unnamed_1306
Caption: infection (Fig. 1a and Supplementary 1). Pathway Analysis of upregulated genes showed AGE-RAGE and p5**3**  Supplementary Information 3
Genes (10): ARID3B BAX DOCK4 NAP1L4 PARL PRR11 SELENOS UBE2B YBEY ZNHIT1

Column: 41598_2023_30892_MOESM3_ESM.xlsx-GSE5281-Unnamed_1307
Caption: infection (Fig. 1a and Supplementary 1). Pathway Analysis of upregulated genes showed AGE-RAGE and p5**3**  Supplementary Information 3
Genes (11): ABCE1 ASF1A CLN3 ENY2 FMNL3 HSPE1 POLB RAB6A RNF7 UBE2A ZNHIT3

Column: 41598_2023_30892_MOESM3_ESM.xlsx-GSE5281-Unnamed_1308
Caption: infection (Fig. 1a and Supplementary 1). Pathway Analysis of upregulated genes showed AGE-RAGE and p5**3**  Supplementary Information 3
Genes (10): AGPAT1 ANKRD16 GDAP1 SCD SENP5 SRCAP SRGAP1 TAF1D TJAP1 TRPM7

Column: 41598_2023_30892_MOESM3_ESM.xlsx-GSE5281-Unnamed_1309
Caption: infection (Fig. 1a and Supplementary 1). Pathway Analysis of upregulated genes showed AGE-RAGE and p5**3**  Supplementary Information 3
Genes (9): ANKRD11 BMS1 MANBAL NOLC1 POLK PPOX RALGDS SSBP1 TRAPPC3

Column: 41598_2023_30892_MOESM3_ESM.xlsx-GSE5281-Unnamed_1310
Caption: infection (Fig. 1a and Supplementary 1). Pathway Analysis of upregulated genes showed AGE-RAGE and p5**3**  Supplementary Information 3
Genes (9): ATP6V0A1 CUL2 HIBCH NAA25 RNF4 TRAPPC1 UBE2W VPS26A ZPR1

Column: 41598_2023_30892_MOESM3_ESM.xlsx-GSE5281-Unnamed_1311
Caption: infection (Fig. 1a and Supplementary 1). Pathway Analysis of upregulated genes showed AGE-RAGE and p5**3**  Supplementary Information 3
Genes (7): ADD1 AK3 EIF2B2 NASP PSTK TAS1R1 ZRANB3

Column: 41598_2023_30892_MOESM3_ESM.xlsx-GSE5281-Unnamed_1312
Caption: infection (Fig. 1a and Supplementary 1). Pathway Analysis of upregulated genes showed AGE-RAGE and p5**3**  Supplementary Information 3
Genes (8): CFAP20 M6PR PABPN1 PPP3R1 PYCR1 TARS1 UBE2S USP48

Column: 41598_2023_30892_MOESM3_ESM.xlsx-GSE5281-Unnamed_1313
Caption: infection (Fig. 1a and Supplementary 1). Pathway Analysis of upregulated genes showed AGE-RAGE and p5**3**  Supplementary Information 3
Genes (8): GNB2 GPATCH2L MDH1B P4HA1 PM20D2 PRDX5 TMEM205 USP42

Column: 41598_2023_30892_MOESM3_ESM.xlsx-GSE5281-Unnamed_1314
Caption: infection (Fig. 1a and Supplementary 1). Pathway Analysis of upregulated genes showed AGE-RAGE and p5**3**  Supplementary Information 3
Genes (5): MAN1C1 RAB5A RBM39 RIC8B SENP2

Column: 41598_2023_30892_MOESM3_ESM.xlsx-GSE5281-Unnamed_1315
Caption: infection (Fig. 1a and Supplementary 1). Pathway Analysis of upregulated genes showed AGE-RAGE and p5**3**  Supplementary Information 3
Genes (7): GTF2E1 PRDX1 RNPS1 RSL24D1 SENP3 TAF15 UBE2M
